Paper: PMC5329163
Gene lists read by software from the paper's tables and supplementary files (Rummagene). Names were converted to human gene symbols, whatever the organism studied; row order is not kept.

Column: CAS-108-256-s013.xlsx-Table_S4-Table_S4_Somatic_mutations_and_copy_number_alterations_according_stage_and_subsite; CAS-108-256-s012.xlsx-Table_S3-Table_S3_Associations_of_clinicopathological_variables_with_somatic_mutations_and_copy_number_alteratios_in_50_genes; CAS-108-256-s009.xlsx-Table_S1a-Table_S1a_Information_for_target_genes
Caption: were detected in four patients, and their stage was IV in all cases (Tables S3–**S4**)  Table S4. Somatic mutations and copy number alterations according to stage and subsite  Click here for additional data file
Genes (50): NRAS, KIT, MLH1, ERBB4, MPL, JAK3, STK11, FBXW7, KDR, MET, ERBB2, SMAD4, PTEN, CSF1R, EGFR, EZH2, AKT1, IDH1, ABL1, NPM1, FGFR1, PDGFRA, ALK, GNAQ, ATM, JAK2, FGFR3, FLT3, CTNNB1, FGFR2, SRC, CDKN2A, HNF1A, GNA11, HRAS, RB1, APC, PTPN11, VHL, PIK3CA, SMARCB1, SMO, TP53, KRAS, CDH1, RET, GNAS, IDH2, BRAF, NOTCH1
